Paper: PMC9780302
Source: Rummagene, which extracts columns of genes from supplementary tables. Genes are given as human symbols even where the study used another organism, and not in the table's order.

Column: fgene-13-996625.pdf-1-Gene
Genes (18): ACADL ACOT11 ACOX1 CA2 CD36 CIDEA CPT2 ELOVL3 ELOVL6 ENO3 EPHX2 G0S2 GPX2 HADH HMGCL MORC2 PTGR1 SUCLG2

Column: fgene-13-996625.pdf-2-Gene
Genes (8): CD36 CPT2 ELOVL3 ELOVL6 ENO3 MORC2 PTGR1 SUCLG2
